Paper: PMC5035734
Gene lists read by software from the paper's tables and supplementary files (Rummagene). Names were converted to human gene symbols, whatever the organism studied; row order is not kept.

Column: fphys-07-00415.nxml--Gene_name
Caption: different with a single mutation measured in different systems (Marston, 2011; Memo et al., 201**3**)  Effect of dilated cardiomyopathy linked mutations on Ca2+-sensitivityACTCTNNI3TNNT2TNNC1TPM1
Genes (5): ACTC1, TNNC1, TNNI3, TNNT2, TPM1
